Source: Rummagene, which extracts columns of genes from supplementary tables. Genes are given as human symbols even where the study used another organism, and not in the table's order.

Genes (1678): ACTG1 TENT4B BUB3 DTNBP1 NSF MRPS33 NELFA RTCA ALKBH5 IPO5 NUP42 RPLP1 RRP1 CCDC137 MRPL15 PPIG RABIF FBL POLR2B DDX39A XRN1 DDX18 POLD3 EIF3D TBC1D10C RPL10 RPS8 NONO PARP1 SF3A3 CSDE1 KDM2B ZNF611 CCDC9 HMGB2 PASK PPP1CC CASC3 HNRNPA0 ZSCAN25 FAM120B INTS12 CLASP1 BOP1 NUDT2 TAOK2 MRPL10 MCM4 IARS1 RBBP7 EXOSC10 S100A4 CHD3 FAM120A STK4 TUFM HDAC1 MRPL47 PPIA NOM1 PSMC5 MCM6 RPP25 EIF2S2 CNOT3 ZNFX1 POLR2H RPS25 ITGAL GPATCH1 EIF3L NSA2 KPNA3 ARHGAP17 VIRMA PLS3 TRADD GIMAP1 SAMHD1 THOC1 PRPF40A RPSA NAT10 SH2D2A SPATS2L CTCF ARPC1B GGA2 NFKB2 SPTBN1 CACYBP MRPL18 PCID2 LSM10 GIMAP8 CHAF1A ACADSB EIF1AY ZNF408 PSME3 SNRPD1 NUP107 SMCHD1 PCNA KIF5B SHC1 ABI1 NCBP2 TRA2A DECR1 MRPL27 ELMO1 BLVRA TFRC RAB7A FIP1L1 MTHFD1 VTA1 DDX3Y GTPBP10 EIF4A3 PSD4 NACA HSP90B1 TPD52L2 YWHAG WRNIP1 PRKAR1A NEK1 PKM ACTN4 MPG GEMIN5 BBX SNX3 TBK1 AFMID ATP5F1A DR1 RPS3A FAM76B RPL7 VIM SNRPA ARHGAP25 DENND4A FIZ1 TRIM28 NRBP1 SSB POLR2A KLHL12 RCC2 MPLKIP MSI2 DNM1L RPS7 LGALS1 NUP214 ATP5F1C BRK1 FLII GTF3C3 UBQLN4 SAFB NSUN4 MRPS16 ZC2HC1A SMNDC1 TENT2 TRAF1 RRP12 PUM1 SACM1L SRSF6 RPS19 MAPK1IP1L NFRKB RUVBL1 TCOF1 ZC3H13 GSTK1 SBF1 PTPN6 PPT1 KTN1 KIF11 NCOA5 AHNAK SQOR APOL2 H1-3 MYEF2 EHD4 DGKA FERMT3 ZC3HC1 OSBP TMSB4X RPL19 TNIK HDAC7 ZNF761 STRBP FBXO11 TIMM13 PYCR2 PATL1 TPM4 TBC1D10B CCT3 XRCC6 PUM2 TRIM25 EIF4G2 INTS10 PSMD11 RPS15 AKNA C1orf35 PLIN3 FXR2 RPAP1 URI1 CANX PIAS1 CCDC97 YTHDF3 EME1 TPI1 SSR4 RPL3 EPRS1 FXR1 PPP1CA HELLS SAFB2 PTGES3 UBQLN1 SRPK2 EXOSC5 SRP9 FASN MSL1 DDX42 SIPA1L1 RPL10A TGM4 ZC3H12D LUC7L2 AGTPBP1 NCAPG CSNK1D TOMM70 CCT6A ACTR3 H1-1 ATM CLK1 CUTA SRP68 NOB1 HNRNPU ELAVL1 NUCB1 TP53RK THOC6 GRWD1 TDRD3 ARGLU1 EPX EIF6 TRIM32 MRPS14 S100A6 TAOK1 DHRS7 MVP C18orf21 PDCD6IP RESF1 PRDX6 SEC22B ADRM1 MRPS22 CLTC POLRMT ACTR5 IMPA2 TNRC6B TPR TARS1 PFDN1 GZMK PTPN7 EML4 MAP4 ZFC3H1 CPSF6 PURB DHX30 SS18 AKAP17A ARAP2 PRDM10 REL ILF2 IRF4 DDX21 RALY ARL6IP4 CRTC3 PRP4K POP5 RPL14 RFC3 RBM22 ZC3H6 GAPVD1 DNAJC9 DYNC1I2 RNPS1 GZMB SEC23B HNRNPAB PTBP3 STMN1 DOCK8 PRR3 EXOSC9 LSM4 MKI67 COG3 CLP1 RPL23 RPS12 INTS2 UFL1 CD2BP2 DDX60 NAF1 ZNF512 MAPK1 ADNP DOCK2 YWHAZ DCTN2 PRPF8 NUP54 KHNYN EP300 DNTTIP2 POLR2I S100A12 SCFD1 SYMPK PRMT5 MKRN1 CKAP5 MSH6 TFIP11 HMOX2 FTSJ1 ARHGEF6 NKTR SF1 DDX54 PPP2R2A PTPRC RPL12 TSPYL1 RUVBL2 HNRNPUL1 RTCB EIF3I UBR4 GET4 PSME1 LSM12 API5 CPSF1 FUBP3 GALK1 IFI16 MVK TAGLN2 CWC15 ZYX RPL35 SART3 HK1 CHTF8 ZCRB1 MAK16 ZC3H18 AQR TARDBP PDIA3 SLC25A6 GNL2 DHX9 DDX17 CNOT1 PABPN1 EVL PAK1IP1 RBM33 NCOR2 BLOC1S2 MRPL4 BAG2 EIF3M EPSTI1 H1-10 MAP1S EFHD2 MUS81 KRI1 DNAJA2 FAU MRPL11 PPP1CB WDR82 HBB PSMD3 GSTP1 RBM28 WASF2 CMAS TAF7 DHX15 THUMPD1 ZFR LAMTOR1 CCAR1 RBM17 HNRNPL TNPO1 CCDC174 GNAI3 PFDN5 TMSB10 PURA RRP8 RPS5 AKAP8 PTK2B FCF1 BUD13 UBR5 ERP29 ZNF326 TAB2 SUGT1 TRMT2A NCKAP1L PRRC2B XAB2 MECP2 DDX3X IMP3 PRPF19 FAM111A NHP2 MRPL12 G6PD RSBN1L PRSS3 MRPS5 IFT122 S100A9 SLFN5 SMARCA2 FECH PPP6R1 RIF1 DAZAP1 MRPS30 DST ZNF771 RPL18 PSMC6 ERCC6 RSL1D1 PIP4K2A TNFAIP8 RBM10 RBM14 KDM1A PFDN2 RO60 TRA2B PARS2 MBNL3 MMS19 SHMT2 CBFB EWSR1 NOC3L YTHDC1 NOL9 PHF6 DHX36 GAK AIP SS18L2 PELP1 JAKMIP1 DPF2 ZNF687 G3BP2 USP9X IGHMBP2 NXF1 HADHA RRS1 PSMA6 DBNL ANXA1 SHFL INO80 CDV3 RBM19 EDC4 PHB1 MSN ANXA11 CNPY3 NOC2L REPIN1 SPTAN1 KARS1 EIF4H IDH3B RAB14 U2SURP YBX1 AKR1B1 SUCLG1 AGO1 MYO1G PSMD13 MOV10 RPS13 UBAP2L SLC25A3 HNRNPDL SRSF2 NIBAN1 NUBP1 NIT2 DPY30 CCNT1 RPS18 ZNF335 NPM3 BRIX1 QKI RELB MAPRE1 S100PBP GOSR1 ISY1 PPP2R1A NF2 PDCD5 FKBP15 MKRN2 GZMM ERO1A TRAF3IP3 ZNF836 HP1BP3 CNOT9 PPP1R13L H1-0 MRPL39 TTC1 XTBD1 ERI1 PIK3C2B SNRPE EXOSC8 PWP1 GTPBP4 SLC25A5 RBM15B HNRNPH3 RPS9 ZRSR2 YBX3 COPG1 PDIA4 GADD45GIP1 CHD2 DDX55 SMC1A ETF1 CAPRIN1 VPS52 CHERP ITCH PRF1 SON SPTY2D1 MYL6 CORO1A EIF3H CWF19L2 TAF4 RACK1 STAT1 PQBP1 KHDRBS1 RBM8A CST7 NUBP2 UPF1 ABI3 SF3A1 DUSP11 ERP44 RBM6 PAXBP1 DNAJA1 WARS1 WDR12 ZNF598 SNW1 DDX51 RBM34 SPN CDK5RAP3 LCP1 ARHGEF18 ZNF48 SEPTIN1 PDS5A NUDT21 UCHL5 CHD4 HSPH1 CHTOP COX5B ARHGAP11A ILF3 GLRX3 WDR37 CDC40 CALR UPF2 ZC3H15 HNRNPR IL16 RSL24D1 DDX23 GANAB SLTM PACSIN2 CLASP2 DNM2 DDAH1 SDF2L1 NUP62 LUC7L3 STIP1 TAOK3 POP1 GEMIN4 TSSC4 ZKSCAN8 NOP10 ZNF274 AARS1 MCRIP1 DHX57 CLIC1 SYF2 SPATA13 PABPC1 STRAP CEBPZ RTRAF MRPL44 SKIC8 CAT RPL7L1 CDKN2AIP LMNB1 LPXN ANKZF1 PTBP1 ARL6IP5 TIA1 PTCD3 TAF15 SEC13 LMNA MPHOSPH10 YTHDF2 MAP4K1 GAPDH KIAA1671 IFIT5 RBM23 FABP5 TRIP12 CDK13 GAR1 RBMS1 COPA DNTTIP1 ZC3HAV1 TSR1 SRP72 SNRPA1 ANP32A TRMT61A CISD2 SAP130 PES1 ESF1 MBD2 PCED1B ZFP36 N4BP2L1 MOB1A CAMK4 CAPNS1 LAS1L NIFK RAD50 TRMT1L FTSJ3 GTF3C2 GIMAP4 RAB27A EBNA1BP2 PDCD11 TESK2 U2AF2 ZBTB17 NAP1L1 CTPS1 GTPBP1 HSPA5 TAF1C PGRMC1 ZNF592 EIF4G1 RBBP6 TNIP1 EXOSC2 RPL30 SRSF3 PCBP1 ZBTB11 RAB18 CAND1 FBXO3 RAD54L2 IK TRAFD1 SMC3 SF3B2 MACROH2A1 TSLIG3B CCDC77 TPD52 ALYREF DIAPH1 ASS1 RPL24 EEF2 ATP13A1 HOOK3 TERF2 PHB2 HCFC1 PRKCSH ACLY RPL23A MEPCE FAM120C PRDX1 DHX40 PRC1 RBMX ZMYND8 NOP16 ADAR SNRPD3 DDX31 RPL21 WIPF1 RFC1 EIF4B DIMT1 MRPS2 LMAN1 LCK THEMIS ARHGAP1 POLR1E P4HB MRPS15 H1-4 NOL10 HADHB SRSF4 CIRBP NUDC SSBP1 METTL17 SMAP2 SMG7 PARP12 TAF5 NSUN2 DNAJC7 SRP14 SCAF8 SP1 RPL27 ZNF672 CCL5 NACC1 EMD S100A11 PSMC4 HNRNPH1 UBAP2 RBMX2 SART1 LARP1 RPL35A MCM5 YWHAH ARHGDIB RBM4 RAVER1 SERPINH1 FARSA SRPK1 MPHOSPH6 MRM3 COIL WNK1 HNRNPM TXN MTPAP RBM5 POLR2D NOP9 H1-2 RRP9 DDX24 ZNF16 WDR33 OGT LSM5 TMPO ZCCHC8 SF3B3 STRN FKBP8 MACF1 CBX4 GSN PKMYT1 TCERG1 RRP7A INTS1 SF3B5 ARHGEF39 TUBB4B HNRNPK CDC42 MRPL46 WDR89 DAP3 NEK9 DDX39B HNRNPH2 MRPL49 UTP14A TAF8 OASL HSPA9 MRPS28 IGBP1 SRBD1 PCMT1 MBOAT7 NSUN5 ACIN1 RTN4 ZAP70 ALDOA DNAJB1 DDX60L KMT2E CARMIL2 ATP5F1B SNRNP48 ITGB2 COX5A EIF2B5 ZMAT5 EOMES RBMXL1 DNAJA3 TIPRL MTHFD2 NOL7 ACTR2 HNRNPD GMFG SEMA6C PSMD9 HSP90AB1 RNMT WTAP LENG8 TUBB8 NPM1 POLD1 NTPCR TBL3 PGAM5 VIPAS39 PSIP1 CPSF2 LSM3 PWP2 ZNF668 SRSF7 SIN3A LSM14A ASCC3 USP36 PYHIN1 WDR3 RPS29 DNAJB11 SNX6 MCM7 SNRNP200 MRPL19 UBTF HSP90AA1 SRP54 ESS2 PLEC FSAF1 POLR1G ZNF267 ARHGEF1 LARP4B DGCR8 SRRM1 CCT4 NUP188 CTSG H4C1 CDC37 MRPL38 ORM1 ZNF101 GNL3 CLK3 PPP1R10 ANGEL2 MYCBP SYTL1 GOT1 GNAI2 EIPR1 PGD ACTR6 TEX10 LCP2 THAP12 SLK THAP11 ZNF8 GATAD2A PUM3 CCDC59 TUT4 PLRG1 PFDN6 LARP7 EIF3E RBBP4 SCAF4 CAP1 POLR1C EXOSC7 HDAC10 CARM1 ATP5ME NELFE SARNP SETX PCF11 NOL6 PINX1 TKT NUP93 SLFN11 FMNL1 NCOR1 CCT5 HBD RPS2 RASSF1 SURF2 NUSAP1 EIF3K ACTR1A EIF2AK2 MRPL43 NMT2 HINT1 SF3B6 PLIN2 MYO3A CALU FUBP1 HEATR1 TUBB SUB1 SNX5 EIF3A PAICS KIF14 ARHGEF2 EDF1 YWHAE ACTL6A EIF3G GTF3C4 ZWINT RFC2 DDB1 DKC1 GYS1 STING1 FMR1 C11orf98 REST TUT7 EFTUD2 CENATAC YTHDC2 SPC24 STAT3 VARS1 APOBEC3H CKAP2L RFC5 PPP2R5D DNAJB6 CCAR2 PGK1 ATP2A2 PPIL1 DCAF8 DCP1B LRPPRC SRSF5 CNP DBR1 KIF2A SLIRP TAF10 MARF1 SSRP1 POLR1A RPL13 VCP SUPT16H MIDEAS POLDIP2 MATR3 ZNF316 ACOXL HSPD1 RBM42 RMP64 RSRC2 SF3B4 USO1 DDX49 ATXN2L CELF1 UBASH3A SH3GL1 NUFIP2 ZBTB7A BAZ1A RBM4B RPRD2 HCLS1 EMG1 OSBPL3 THOC3 ISG20L2 SLU7 YTHDF1 ZFP36L1 GTF2I AGO2 DYNC1H1 HSPA4 DOK2 KMT2A MYBBP1A XRN2 MRPL23 ELOB TRIM65 MRPL14 SH3GLB1 IQSEC1 HEXIM1 EEF1B2 EXOSC4 H3C15 POLR2E LSP1 DROSHA EXOSC3 G3BP1 RARS1 BUD31 FLNB LUC7L SRP19 TAF6 ELOC UTP3 ERCC3 SYNRG RAB6A RPS24 SUPT20H THOC2 P4HA1 GPATCH4 ANKRD44 CSE1L IDH3G SNRPC SRRM2 RPL5 SNRPB2 RPL11 C8orf33 TRMT112 MRPS25 CFL1 ZC3H11A DEF6 RPN1 ZNF593 CSTF2 DHX37 STK10 KIF23 WDR36 YWHAQ TRIM56 RNPC3 RPS11 FYTTD1 SEC16A NOL8 PRPF4 RAMAC DLD MRPL2 DAXX PA2G4 MARK2 SSNA1 AURKB KSR1 CCT7 SF3B1 ESYT2 NOP58 WDR5 IPO4 MCRS1 LSM2 TRIM33 CPSF3 TARBP2 GPATCH8 CSTF2T RBM3 LSM1 HAT1 HDLBP WWP2 S100A8 RPL38 EEF1G RPL34 RPA1 HDAC2 ZC3H7B MPO THRAP3 PARK7 CAPZB NFKB1 UQCRC1 ZC3H8 HSPA8 PRRC2C DNAJC8 PUF60 GNB1 CDK9 GTF2F1 MTDH PSMC3 DDX41 GAB3 LASP1 NOP53 NOP2 SFN GMIP PPP6C EEF1D PHF3 HNRNPA1 PSMC2 PRRC2A NOL12 EIF4A1 TSLIG3A FEN1 PRDX2 GET3 MRPS23 CAD DDX47 SH3GLB2 BMS1 PHF5A CNOT2 APRT FNBP1 MIF PML PDIA6 UQCRH RPL31 SYNCRIP PHGDH REXO4 NHERF1 MRPL3 ETFB CLASRP RAN SNU13 ZNF417 TFB1M SND1 HUWE1 RPL32 UTP23 MRPL17 CCDC6 SMC2 ABT1 NME1 SRSF8 LSM11 MRPL22 VPS4A SF3A2 NCAPH APOA1 RPS4Y1 TCP1 TSC22D4 PRKRA ZFP64 ZNF526 EHD1 PSMD1 DIDO1 KLC1 TYK2 ZBTB21 RUNX1 DDX20 SUPT5H SMARCC1 NMT1 HDGF RPL4 SUGP1 ILK AP2S1 ELOA CEP170 GOLGA2 XRCC5 FLNA TAP1 HNRNPC GPI GTF3C5 SAP30BP RPS21 RIOK2 PPIE RBM39 ZNF142 DARS1 UNK UBA5 PRMT1 WAPL UTP4 TIMM8B ERH ZNF346 TRAP1 UBE2N SIRT7 NKRF ENOX2 RRBP1 NGDN DDX6 STAU1 MAGOH MRPS31 SPEN TOX4 ATP2A3 CDC73 CNN2 CCT8 PLG ZCCHC7 TOMM20 RPL28 TOE1 RPL22 EZR CMTR1 ACTB TAF2 RANBP1 SPOUT1 RIOX1 ENO1 PTPRCAP SNRNP70 RPS23 PHF8 VDAC1 MAGED2 DDX50 SNRPF RASAL3 ZGPAT MYH9 UBE2S PBXIP1 HSPB1 SAP30 MCM2 TUBGCP6 RBBP5 ALDH18A1 SRSF1 MYCBP2 CELF2 NUP98 VPS16 ARHGAP30 ARPC2 SUZ12 INIP BCAS2 LIMS1 MAD1L1 RPP38 CAPN1 DOCK10 RCL1 LUZP1 YWHAB TBX21 TGS1 SEC23A MRM1 SCAF1 STX7 SGTA EIF3B LARS1 RNF40 PSMA1 AKAP13 CHD8 UBE2K PRPF6 PSMD5 ARHGAP15 RPL36AL MRPL1 EML2 UGGT1 RPL15 APEX1 AATF SH3BP1 LSM7 RBM15 TAF12 RAD21 ARPC3 RPF1 WRAP53 POLDIP3 ZNF768 RFC4 EXOSC6 CCT2 RPL9 GTF2B STMN2 DHX33 WDR75 TAB1 ESYT1 WDR6 FUS PSPC1 CMTM6 RPL6 COPE HNRNPA2B1 THOC5 CLINT1 TMA16 TRANK1 TUBA4A FYRD1 RPLP2 GLI4 MRPL58 MRPL41 LSM8 NOP14 RPS17 TFPT TLE3 RPL36 WDR55 INO80C SMARCE1 AKAP8L DCAF7 INTS13 GPATCH11 KHSRP WBP11 LSM6 KRR1 IQGAP1 PTMA ITGB7 SEC22A CCDC12 ITPA NIBAN2 APOBEC3C RIPK1 COPZ1 MBD4 NAP1L4 ZSCAN22 LDHB CRNKL1 ZNF574 HNRNPA3 UPF3B TAF1B NUMA1 EIF3F NDUFS1 PNN ZNF638 PSMC1 SERBP1 DPY19L2 IFIT3 TBL1XR1 CLPX RECQL5 DHX8 MRPL21 DCAF13 PDCD7 RPL8 PSMD2 PPIB GTF3C1 RBM7 MTREX NOL11 NUCLEOLIN RPS4X GNG2 RNF126 ATP5F1D EDC3 ACAP1 RPS20 RNF213 H1-5 AP2B1 GNL3L IKZF3 SMARCC2 NOP56 LDHA LSM14B APOBEC3G RRP1B NOLC1 RPS28 DDX5 BCLAF1 GBP5 GFI1 HSDL2 HIF1AN SDAD1 ZBTB14 CPSF7 ATXN2 SRPRB CASP3 CPSF4 NCBP1 PRAF2 RSBN1 TIAL1 PFDN4 SRFBP1 MTA2 RRP15 RPS19BP1 FAM53C TLN1 DDX27 CDC5L MAP7D1 ACTR1B DIABLO GIGYF1 SRSF9 GLYR1 ALOX5AP ZMAT3 DGKZ CCDC86 NUP88 CSRP1 SMARCA4 EIF1AX ZNF696 ATP5PO MAGOHB MAP2K1 EIF2S1 GTPBP2 PSME2 SRRT ATG3 PABPC4 GNLY OTUD4 GPBP1L1 CAPZA1 HDAC6 TRMT6 RBM27 KRT18 FAM111B RPS15A EML3 VPS4B ZNF14 RAB21 RPL29 PDE1A RPS14 HELZ2 UTP18 RPS6 TIMM8A VBP1 PPIH SFPQ MRPS26 ASF1B VPS18 CNBP CSNK1A1 HELZ DDX10 CLIP2 ARFGAP2 LRRC40 RPL27A RNF20 RPL7A STAU2 CHAF1B ENY2 EXOSC1 RPL18A BAX HEATR6 UBA1 NFX1 DDX1 BYSL MCM3 SMC4 TCF20 SNRPD2 PRPF38A SMARCA5 POLR2C RCN1 COPB2 HSPA2 GCN1 SCAF11 PEBP1 KPNB1 SAP18 ADD1 DRG1 WDR18 ZFP36L2 UTP20 SUGP2 NCBP3 HFE SEPTIN9 ATIC TBC1D2B HNRNPF KNOP1 GIGYF2 BOLA2 RPP30 POP4 RPS3 SURF6 TASOR
Column: mmc2.xlsx-RBP_pulldown_rest-Gene_names
Caption: fold change (LFC) of >4 compared with the empty aptamer control (Figures S2B–S2D and **Table S1**)  Table S1. Mass spectrometry analysis of cytokine 3′ UTR pull-down of non-activated T cells, related to Figure 2

Genes (136): CNOT2 STRAP ACIN1 RPS18 ZNFX1 PSMA6 ARHGDIB RBM15 SPTAN1 DLD TUT4 PABPC4 RPL18 QKI PPP1R10 RPL11 ELAVL1 LARP1 MATR3 RBMXL1 EXOSC7 RPL30 PABPN1 CSTF2T NXF1 MKRN2 KTN1 CDC37 ATXN2 PUM1 CPSF3 AGO2 CPSF2 CSDE1 ZNF598 SCAF4 THOC1 RPL28 RPS3 SF3A1 ATXN2L NUDT21 YTHDF3 SEPTIN9 TLE3 HNRNPAB HELZ DDX6 CPSF4 HNRNPF HSPA5 CMTR1 ESS2 LMNA SF3B3 NOLC1 CCAR2 TUFM GEMIN5 PRPF4 AHNAK MTHFD1 SARNP EXOSC6 FXR2 RPL7L1 RPL14 KNOP1 SNRPC FMR1 SUB1 RCC2 RSRC2 DHX30 ZFR SMARCC2 ZFP36L1 SYMPK KHDRBS1 CHD8 RPL32 CPSF6 RPS17 ZC3HAV1 RPS20 TCERG1 USO1 SUGP2 PHF5A SYNCRIP RPL12 RPL9 ZCCHC7 RBM27 MYH9 CSTF2 DDX39B RPS28 DNAJA1 NOP58 HMGB2 THUMPD1 DST SNRPD1 CPSF1 HNRNPDL MKRN1 CNOT1 RNF213 NOP2 RPL13 TMPO LSM4 NUSAP1 CHERP WNK1 RPL5 PHF6 PUM2 CPSF7 PABPC1 PSMD9 PTBP3 XRN2 FIP1L1 TNPO1 MARK2 RPL34 TRMT2A RPS19 ZC3H11A CLASP2 CLINT1 ZC3H7B HSPA4 RBM10
Column: mmc2.xlsx-RBP_pulldown_rest_hits-Gene_names

Genes (1489): APOBEC3H APOA1 SRSF4 PAXBP1 ATP5F1B EXOSC10 NSF ARHGAP17 TRMT1L NSUN5 TAF4 RBM5 MTREX TSPYL1 LUC7L2 PSMA6 EIF4A1 MRPL19 CHD8 TAGLN2 CWF19L2 RSBN1L MPHOSPH10 SEC13 EEF1G GEMIN5 PCNA PAK1IP1 MRPL13 DDX17 DNTTIP1 IARS1 CDC5L DNTTIP2 RAB6A SMARCC1 CHERP SRSF2 TRMT6 DTNBP1 SPOUT1 TBC1D2B CCDC9 RBMX2 HDAC6 RPL29 HSP90AA1 SRSF6 TBL3 UBAP2 UTP4 STX7 MUS81 AIP TOP1 SAFB SNRPE RFC4 MPLKIP CPSF6 MIF FIZ1 NOP10 SRPK1 LSM5 EDC3 ZNF668 MAP7D1 KCTD18 YBX1 RBM14 TAF12 SSR4 HNRNPK CS SNRPA PFDN1 U2SURP MKI67 RPL10A ARHGAP30 RAB21 PSMC3 EEF2 PUF60 POLR2I INTS13 PML ACTR3 KIF11 NOM1 PSMC1 TCP1 ZC3H15 POLRMT NUFIP2 ATP5F1D USP9X YWHAZ PSME3 POLR1E BUB3 PAICS DDX20 HELZ CAP1 CMTM6 GAB3 MAPK1IP1L PRPF6 IGHMBP2 H1-1 MRPS7 DRG1 ARGLU1 CCDC137 REPIN1 LSM8 RPS11 OSBP S100A4 RNPC3 POLR2A EOMES ZC3H11A ATG3 THOC5 AP2S1 UTP23 CHD3 EIF2AK2 RPL32 RPL21 MRPS15 ATP5ME TAB1 PRKRA MRPL48 HNRNPU RPL18 HNRNPM NOL11 POP1 WRAP53 NSUN6 RPL35 EIF3D RNPS1 ELOB STAU1 GTF2I DGCR8 TAOK2 THOC6 AQR ATIC ADNP CRTC3 TUBA4A SCAF11 SHC1 RNF126 GEMIN2 UNK SETX HELZ2 NOC3L ZAP70 TOE1 ZNF8 LPXN AHNAK RBM4 DDX5 GLI4 RUVBL2 PSMC6 SH3GL1 CDK5RAP3 MRPL4 VDAC1 CLIC1 POP5 ANKZF1 SAP130 TRIM28 DDX18 SAMHD1 SDAD1 LDHA ANXA1 NKRF AKAP17A GADD45GIP1 DDX39B GET3 ESYT1 RO60 MRPL39 CKAP2L YTHDC1 YWHAQ DNAJA2 TCF20 RARS1 HNRNPH1 MRPS23 TBL1XR1 STAT3 TNFAIP8 UTP20 POLR1A LRPPRC RBM15 TEX10 ZFP82 BRK1 PUM1 SS18L2 PSMC2 U2AF2 H4C1 MAGED2 HNRNPH3 ITGB2 ZNF761 SMC1A ZBTB7A TUBB THRAP3 EXOSC1 NCBP2 SIK3 UBASH3A NFKB2 DHX40 BUD13 NSUN4 CORO1A TAF15 NCOR2 NONO CPSF1 CFL1 EDC4 SNRPC HNRNPUL1 PURA VPS52 UBQLN4 PWP2 APOBEC3C THOC2 ALYREF AGO1 RPL10 SHFL TUBB8 TPD52 RAB7A WDR6 DDX42 H1-10 ZNF14 TENT4B DARS1 XAB2 CCT7 STING1 MYO1G FECH LSM2 ACTR5 DKC1 MYCBP2 SNRPF POLD1 SMARCE1 MDH2 EIPR1 NOLC1 TRA2B RPSA HADHA TBK1 ALOX5AP NOC2L TENT2 MACROH2A1 PPIH KHDRBS1 GTPBP4 NMT1 KIF2A SNW1 ZMYND8 EDF1 VTA1 CAPZB APOBEC3F RPL27 DOCK2 FABP5 ILF2 RPS12 THUMPD1 ZRSR2 UFL1 STAU2 LGALS1 RPS3 SMARCA4 ATXN2L ERH RABIF RIOX1 HNRNPA2B1 STAT1 RFC3 EIF4G2 RPL14 NOB1 SCFD1 ABT1 FKBP15 DGKZ XRN2 GTF2F1 POLDIP3 MYBBP1A DPY19L2 CHAF1A VBP1 SPTAN1 RSRC2 UTP3 RPL7 PCBP1 VCP SRP68 TUBGCP6 PRRC2C MATR3 HEXIM1 TAF8 SMARCA5 PSMB3 MRPL15 HNRNPR SRFBP1 GPI DCAF13 ZC3H13 MTHFD1L NUP62 NOL9 ATP5F1C ADD1 PDIA6 PSME2 KDM6B STRBP TTC1 TMSB10 MCM3 DDX24 PFDN2 SON RASAL3 SMU1 HSPB1 SH3BP1 KARS1 RPS23 RRP9 PLIN2 ZNF335 MYO1F TRIM25 ZNF574 PSMD11 DNAJB11 PFDN4 RPS2 YTHDF3 DDX55 TFIP11 RANBP1 PSMA3 AKAP8 CCDC12 PPP2R1A ACTR6 ATM TARBP2 TCOF1 PARP12 C11orf98 ZNF101 PRAF2 APOBEC3G SETD1A GLYR1 ZCCHC8 RBM23 VIM HNRNPAB CLK1 HFE NUP42 LSM14B RPS24 PTPRC RPL22 MSI2 MRPS9 NUCLEOLIN GATAD2A NOL7 PPP1CA NCOR1 UBE2S GTPBP1 PSIP1 CHAF1B SMNDC1 DDX50 SURF2 EIF4A3 DCTN2 MRTO4 SNRNP70 RPS15A RAB18 PHGDH IPO5 EBNA1BP2 ZNF592 MRPS30 DNAJC9 IL16 SEC22B TGS1 SPTY2D1 CDKN2AIP MTHFD1 NUP107 SNRPD2 RTRAF ZNF92 SLIRP MRM1 TBC1D10B RPLP2 ANXA6 HNRNPA3 TESK2 H1-3 HNRNPA0 DDX3Y POLR1G SNRPA1 PLOD3 SMARCA2 PHB1 MTPAP SMCHD1 MSL1 FASN INTS12 ERP44 TLN1 DHX37 MRPS33 DOK2 STIP1 RBM25 RTCB SQOR IFI16 HNRNPDL DNAJB1 ZNF326 CNOT1 ADH5 IMP3 HSPA4 ZBTB11 FUS CAPN1 ZNF768 SRSF11 RPS13 COIL RACK1 SLU7 EXOSC3 PSMD5 NUP214 EEF1D WDR36 SHMT2 DIABLO LMNA DDX27 EGR2 WDR18 YTHDF2 ATP5F1A WTAP RBM17 ZC3H7B MSN RPP38 RBM4B SRP19 DNM2 GRWD1 MARK2 LSM11 PRMT5 NUDC GALK1 EML4 FBL DDX3X CCAR1 NUP188 UBA1 STK4 FUBP1 PPP2R2A HMGB2 TMEM109 BUD31 COG3 MTA2 FNBP1 HSPA8 ZNF526 LIMS1 MSH6 MYCBP GPATCH1 ANGEL2 RIOK2 SRP9 CDC40 UNC50 SSBP1 SRBD1 TRIM56 BYSL INO80C UCHL5 CARM1 YBX3 HDAC1 RPL23 RPS28 GIMAP1 MYO3A RAMAC CLIP2 HK1 RPP30 DDX23 BLVRA SNRNP48 ARHGDIB RAN NAT10 NUBP2 DNM1L PPP1R10 KMT2A KTN1 CAPZA1 PDS5A TAOK3 H1-5 PQBP1 PHF5A SRSF7 HADHB FAM76B CTPS1 TUBB4B VWA8 SF3B4 DGKA TRIM32 PNN RAD50 WRNIP1 FAM53C SMARCC2 RBM7 ATP2A3 PRPF40A LMAN1 EIF3A RBM6 CSTF2T LONP1 SRRM2 RRP8 SF3A3 GTF3C1 SCAF4 NPM3 DR1 NSA2 PPP1CB RAD21 PDCD5 ACTL6A RPL3 STRAP SF3B3 IK MRPS34 SSRP1 CNBP TSC22D4 GIGYF2 C1orf35 WDR82 STAT4 EIF3F PLEC PDCD6IP ZSCAN25 SRP72 ARPC3 SART1 SUGP2 PRPF8 WASF2 MKRN2 SNRNP200 UTP14A EIF3K ADRM1 GAPDH PPT1 ZC3HC1 RRBP1 ANKRD44 ZNF672 FYRD1 MRPL49 FAM120B CCT8 NCKAP1L PTBP3 RIPK1 ALKBH5 SRP54 CEP170 HNRNPD ELOA TAP1 POP4 RPS4X PRKCSH CSDE1 CD2BP2 ERO1A PHF6 RSL1D1 EXOSC8 PRKDC PAN3 NHERF1 MCM5 SMC4 SYF2 EPB41 BCAS2 DUSP11 ZFP36 TPI1 SRSF1 NKTR WDR3 GTF3C5 POLD3 ILF3 PRC1 COPA MRPL2 LUC7L3 TRRAP RPL28 RPL6 FAU DNAJC7 G3BP1 SBF1 TIPRL PPIG SAP30BP ZFP36L1 PFDN5 NFRKB HNRNPC RPL15 TAF7 SLC25A5 THOC3 FXR2 NOP53 EXOSC4 PES1 MRPS5 FLNA DIMT1 SND1 QKI BOP1 DHX15 TUFM GTF3C2 AP2B1 CELF2 MBD4 PRSS3 AFMID EPRS1 MAK16 SSNA1 BAZ1A NUP98 ZFC3H1 SPEN RPL8 ZNF142 ZCRB1 PHF3 RPS3A TASOR EIF3G HEATR1 EP300 ARHGEF1 HNRNPA1 HNRNPL NTPCR PPIB PGRMC1 TOMM20 DAP3 KLC1 S100A9 NIFK FMNL1 API5 H1-2 MRPS14 ZNF771 PUM2 SH2D2A TRADD CIP2A RALY NOP58 ZYX GOLGA2 VPS4B ZCCHC7 HNRNPF RBM15B FIP1L1 STMN2 MRPL41 ARPC1B RPL27A NUDT21 CBFB DDX60 SAP18 THAP11 COPZ1 ARL6IP5 DYNC1I2 RIF1 NCAPG VPS18 MRPL38 ZBTB14 RPS5 AKAP8L AKNA RFC5 RUVBL1 RNF40 HTATSF1 CAPNS1 WDR75 ELAVL1 LUC7L TNPO1 RPS15 NUMA1 CAPRIN1 MECP2 COPG1 HSPA2 KPNA3 TXN SSB NUDT2 KIF5B DAXX PSMC5 TARDBP SNRPD3 PPP1CC RPL4 NPM1 EWSR1 AATF IGBP1 MRPS11 PTBP1 TSLIG3A ARHGEF2 TBX21 COX5B RRP12 CELF1 HBB CACYBP WNK1 SRSF5 RPL18A NMT2 FUBP3 RCL1 HSPD1 TIMM8A TDRD3 EXOSC5 DIDO1 S100A6 RPL11 P4HA1 HIF1AN ZC3HAV1 SACM1L CHD4 H1-4 CNOT3 MRPL12 NCAPH POP7 SUPT5H TFB1M TRMT2A MRPL11 IMPA2 NCBP3 GAPVD1 SNRPB2 NOL10 ZGPAT SPTBN1 ZNF16 KIF14 CASP3 PRKAR1A TIMM13 TRIM65 MRPS25 CLK3 MAP2K1 HSPA9 POLR2E LSP1 SF1 BOLA2 PTPN6 TAF1C SF3B5 RPS21 STMN1 TAF6 BAX MYC SRSF9 KRI1 RPL34 MCRIP1 GNL3 KIAA1671 CSTF1 CMTR1 FAM120C RNF20 MRPL44 YWHAB DHX30 RPL36 ERI1 PRPF38A SUCLG1 RBM10 EIF3H HSP90B1 HSPH1 RPL12 SRRM1 SUGP1 NF2 RPS6 RPL5 FARSA SPC24 ZMAT5 ABI3 LSM12 LENG8 RBM28 EIF6 MRPS26 PPP2R5D FTSJ1 EIF3E EIF4G1 DDX46 PARP1 SS18 ZBTB21 CCDC86 CCT2 RRP1B TAB2 ARHGAP25 GAK RAB14 NOP14 GCN1 NUP88 HDAC7 RRP1 DDX6 MYL6 PHF23 MIDEAS ARHGAP1 USP36 HCFC1 EFTUD2 MRPL22 MTDH IQGAP1 PELP1 SART3 NDUFS1 ZNF346 RPA1 MTHFD2 GGA2 DHX9 EIF3I BLOC1S2 LSM14A CISD2 ZNF611 UBQLN1 DDX41 LARP4B SFPQ TAF5 RNF2 GZMK RBM34 ENY2 CSTF2 NFKB1 SEC22A TPR XTBD1 DDX1 SF3A1 EIF4B TBC1D10C DDX47 EIF2B5 ISY1 EIF3M RPS17 ACTG1 EXOSC6 RPL24 RPS29 BBX ENO1 DAZAP1 MRPL46 MRPS2 LASP1 CDK9 KIF21A G3BP2 PRDX1 TRA2A GTF2B SMC3 RBM22 TRMT61A RBBP6 UBA5 ZRANB2 NCOA5 NSD2 METTL17 CWC15 REXO4 EIF3L CDV3 TERF2 HOOK3 AP2M1 PCF11 CCNT1 TMSB4X PSPC1 WDR74 FAM120A HNRNPH2 SMC2 SERBP1 ZFP36L2 CEBPZ RBMX PCID2 RPN2 MAGOH LARP1 TRMT112 FAM111A INTS2 SYMPK HDAC10 WDR83 YWHAH RAB27A TRAFD1 EIF3B N4BP2L1 MAD1L1 S100A8 SCAF1 EED CDK13 MAP3K1 GEMIN4 PINX1 CCT6A CNN2 GBP5 SAP30 LRRC40 KDM2B POLR2H RNMT TNIP1 CCT5 GTF3C3 MRPL21 TNRC6B RFC1 OGT PPIE SFN STRN ZNF628 RPS18 PSME1 STK10 ZC3H18 MRPL43 XPO1 CPSF3 C18orf21 POLR2C SLK SAFB2 IMP4 IDH3B MOB1A MRPL47 THOC1 CIRBP SEC23B PDCD7 ESS2 DLD ZNF267 EVL SKIC8 DDX10 YTHDC2 THEMIS DHX36 RPL35A NHP2 PPIA ZNF316 RPS25 RPS19 CCAR2 CNOT2 PRDX2 VPS4A CTCF PRPF19 INTS7 ATP2A2 UBE2N SNX6 SIRT7 RPN1 CAMK4 PRPF4 GTF3C4 ACIN1 DCAF7 PIP4K2A NOL12 LSM1 LARP7 RPS9 IPO4 MT-CO2 FXR1 HDAC2 TRAP1 PUS1 UPF1 DBR1 RPL36AL FAM111B OASL MAP4K1 RBM27 GSN FKBP8 LAS1L PRP4K NRBP1 DHX33 EGR1 CENATAC ACTB MRPL23 DPF2 CDC37 RMP64 TRAF3IP3 PFDN6 CAND1 PTMA SLC25A6 SLTM ZC3H6 PTCD3 RSBN1 PDIA4 GMIP RPF1 PDCD11 RBBP5 RBBP7 SF3B1 COPE ABI1 HDLBP PDE1A YWHAE SNX3 RFC2 HSP90AB1 PRR3 MAGOHB WARS1 RPS8 MKRN1 ARHGDIA ERP29 GNG2 PGAM5 MRPL28 ETFB UGGT1 FBXO3 WDR12 LAMTOR1 NOL6 INTS10 MYEF2 KDM1A GNLY ASF1B CLP1 NIBAN1 PSD4 RPLP1 TCERG1 NFX1 GET4 RPL23A NUP54 SNAP23 RPL31 EXOSC9 NIPSNAP2 SF3B2 TRANK1 FCF1 UBAP2L CANX EFHD2 MBD2 EHD4 RRP15 BAG2 GIMAP7 MAPK1 MPG SIN3A PRRC2B RPL7A ACAA2 NOP56 RPS7 GIMAP4 HELLS SURF6 ARHGAP15 FMR1 TPM4 PSMD9 SRSF3 ZNHIT6 RESF1 WDR55 DOCK8 MOV10 ELOC PTGES3 PRDM10 DDX49 RPL38 MRPS28 GPATCH11 POLR2B RPL30 SCAF8 PCED1B PGK1 ACTN4 ZNF48 WDR5 RPS14 NOC4L SYTL1 ACTR2 PKM APOL2 AGO2 PWP1 CLTC ZFR TYK2 SF3B6 MRPS31 ZNF638 POLR1C MRPS16 RBMS1 TSLIG3B CCT3 CRTC2 KHNYN GZMB SEC23A LCP2 PCMT1 NCBP1 MRM3 STAT5A CARMIL2 ALDOA MYH14 ERCC6 ACAP1 TOX4 GSTK1 MRPS22 EIF2S1 GAR1 DIAPH1 MCM6 SNRPD1 NUCB1 ZC3H8 PABPN1 MCM7 MAP4 DROSHA LMNB1 PLIN3 FSAF1 NXF1 ADAR SNU13 SLFN5 GNB1 PLRG1 LSM3 ZNF512 NOP16 YWHAG HP1BP3 OTUD4 NSUN2 EXOSC2 MMS19 HMOX2 MRPL3 PRDX6 MCM2 DDX51 RBM19 SRRT MEPCE S100PBP NUP93 GIGYF1 XRCC6 WDR33 EIF2S2 SGTA FYTTD1 TMA16 PBRM1 KPNB1 EIF4H PARS2 CPSF2 IQGAP2 CAPZA2 RAVER1 APRT NGDN LDHB MRPL17 CDC42 CPSF7 INIP CCL5 RPL13 AKAP13 CAD P4HB DNAJB6 SF3A2 UBR5 EMG1 NACA ZNF408 RRS1 HUWE1 MRPL14 PPP6R1 INTS1 CLINT1 PDIA3 DEF6 MYH9 LCK CST7 CHTOP RUNX1 BMS1 MRPL18 GLRX3 PABPC1 C8orf33 RPL9 ACADSB CPSF4 CSE1L NCALD UTP18 ZFP64 ZNFX1 PSMD1 CCT4 MCM4 PURB PA2G4 RSL24D1 ARHGEF39 RBM3 PABPC4 NCAPD2 SDHB DDX21 TAF10 KHSRP CALR RTCA EXOSC7 ARHGEF6 UPF3B CRNKL1 XRN1 UBE2K DYNC1H1 TSSC4 RPL19 NELFA SUZ12 WWP2 REL MRPS18B ZNF687 SARNP FTSJ3 SMAP2 RBMXL1 TUT7 CCDC59 KRR1 BRIX1 SERPINH1 S100A12 LSM6 RBBP4 DOCK10 PYCR2 INO80 NOP9 CSNK1D IFIT3 EZR LSM10 KRT18 TIAL1 ATXN2 PATL1 SYNCRIP ELMO1 DDX31 PYHIN1 LSM7 GPBP1L1 NOP2 URI1 RPRD2 HSD17B10 BCLAF1 PRRC2A RAD54L2 PSMC4 DPY30 HSPA5 SRP14 RBM39 DDX54 SRPK2 GEMIN7 MVP GPATCH8 RNF213 GMFG ILK GNAI2 IRF4 AURKB TPD52L2 FLII PLG TSR1 THAP12
Column: mmc4.xlsx-RBP_pulldown_PMA-Gene_names
Caption: T cell activation (Figure 3A). We detected in total 1,596 proteins (Figure S2F and **Table S3**)  Table S3. Mass spectrometry analysis of cytokine 3′ UTR pull-down of activated T cells, related to Figure 3

Genes (77): RPS8 SF3A3 DDX46 RPL30 PABPC1 CPSF2 RPS19 RPS18 FAM120A MATR3 RPS28 LUC7L USP36 MRPL11 SF3B1 RPL11 RPL34 DDX5 KHDRBS1 PSIP1 PRDX2 ARHGDIB HNRNPL ZFP36L1 RPS23 RPL15 RPS29 RPSA SAP30BP SNRPC RPL8 RPL7 HELZ2 TUBB PUM1 SYMPK GAPDH RPLP2 ZNF326 RPL7A CPSF3 HSPB1 ZNHIT6 RPL13 ELAVL1 HNRNPAB RUVBL2 U2SURP ILF2 PRPF19 SF3A1 FAU TSR1 MRPS28 LONP1 WARS1 TUT7 CPSF1 SNRNP200 RPS12 ZC3H11A LSM11 RPL9 RBMX HSPA5 RPL4 RPL18 RPL28 PCBP1 MYH9 RPS17 DDX21 PUM2 RPL24 SNRPE HNRNPDL RPL5
Column: mmc4.xlsx-RBP_pulldown_PMA_hits-Gene_names

Paper: PMC10242446
